Gene lists read by software from the paper's tables and supplementary files (Rummagene). Names were converted to human gene symbols, whatever the organism studied; row order is not kept.

Genes (275): TRAF3IP3 RALGDS LAG3 RAD54B CHAC1 EPOP CEP104 EGR1 ADRM1 PLA2G2D TRIM47 NEK5 GADD45B KCNIP3 TLE1 BACH1 AKT1 WNT3A IRX2 FOXB1 HIP1R CDH4 PHGDH IQSEC2 IL4I1 MAP1LC3C SLAMF7 TYK2 SLC6A9 EGR3 POLR2G CHAD RAB28 RND1 C1QL2 MAOB SLC18A1 SUSD3 PYCR1 IL6R ITPRIP PIGR DDIT4 TRAF1 KCNC3 ADAM19 MAPK8IP2 DDX39A LIPG LAP3 ARHGAP8 BCL2L11 NFKBIE ZNF385C SEPTIN3 CDKN1A VGF MAFF IL4R HSD11B1 KCNRG SNU13 RAB26 WARS1 PIWIL3 SLC34A3 MRPL49 DHRS11 SAMSN1 NDUFS8 NMD3 GPR45 CCNL1 PPP6R2 CHIA EIF4E2 PCP4L1 ZFP36L1 MISFA TNFAIP3 UNC93B1 CD274 NAPSA SLC1A4 MTA1 CDK5R1 ASL UBE2L6 DCAKD PTK2B SORBS1 ETNK2 IRF2BPL LRRC32 ACSL5 IRX1 AAK1 TRAPPC9 IDO1 LIFR BMP7 AKNA SFTPC RGS1 BCL2L15 SFTPD ECE1 ZBP1 ZBTB32 NLRP3 CLDN3 CXCL8 INTS1 SEPTIN9 SERPING1 CCL4 PIM1 CRYBB1 RBM20 SLC30A4 MAPKAPK2 NFKB2 ENPP6 SERPINI2 ASMT MFSD1 PDCD1 CYTH4 NPM2 SVOPL TATDN3 BATF CSF2RB SYNE4 SPEF2 CC2D1B ADM2 SYN1 ESYT2 HIP1 STAC2 ULBP1 RAB25 TNS2 FLYWCH2 CPPED1 H1-0 CNKSR2 PTBP2 SCNN1B AGER ACAN ICOS NINJ1 ELF3 HTT IL10 ZNF544 SEC14L3 CLIC3 ABL2 CCSER2 RELB NAT14 TMEM63A SH2D3A CDIN1 PLA2G1B TIMP1 CBLC GPX2 SFTPB ALOX15B RBMS2 KRT18 WNT9B ADORA2B P2RX3 ATOH8 HUNK SFTA2 RASSF1 ZNF710 SLC39A7 ADORA3 GCDH P2RY8 MARCKSL1 CDHR4 FOXN3 PHYHIPL SAPCD2 ITGA4 CSAD ATXN7 CRISPLD2 BLVRB TTLL10 NFATC2 IGSF9 PCDHGA4 ITGA8 CHDH FGGY PHC2 FUT7 EGR4 SLAMF9 SLC10A6 P2RY6 RTKN TMEM35A NUPR1 ARID4A ATP8B4 P2RX1 NPRL2 CCL3L1 SHISA2 CUTA GZMB NFKBIA ALDOC ZNRF1 FAP CCR2 FSCN1 NTRK1 NDEL1 SPSB1 ERG PPP1CB PSMA6 POU2AF3 SH3RF1 EEF1D MARK4 ANTXR1 FAM133B GRIK5 ELAPOR2 MBP DPF1 CA4 IL21R IFNG ST6GALNAC4 TNFRSF18 BBS4 SRRM3 TMEM44 HPCAL1 ACSF2 SOCS3 SPHK1 PPM1K PNKD CARD19 SH3KBP1 ARID5A MAMLD1 CDC45 CRABP2 IRAK2 MAP2K7 COL4A5 TMPRSS4 DDX60 ADAMTS10 LHFPL2 SH3GL1 CD74 CDHR5 RUVBL2 ID1
Column: Table6.xlsx-Table_S5-Unnamed_2

Genes (69): MLXIP NDRG3 CHRNA9 POU2F1 TPPP NPL B4GALT1 GJA4 ABCC1 CBL FBXL12 ADRM1 SNCB SDR39U1 FAM222A NIPAL4 VPS54 ADAMTS10 MGAT4C PLEKHO2 HDAC9 ATP8A1 NME1 KCNMB1 MTERF4 DGCR2 ADAMTSL4 ZBED2 TCF7 STAB1 SMYD5 SLC1A2 PDE4C TLR1 GANAB PLCL2 JHY CCN3 IL17F SDS CAPN15 CRYL1 RARA AGO2 MAMDC4 MYBPH DUSP2 ACVR2B NAT9 CFAP61 DAGLA TRAF2 TSKU RHOQ NR4A3 CD74 KATNB1 RAB17 CHST15 DIAPH1 KCNH1 ADGRE5 IQGAP3 CDC25C IL4R CFAP206 HMG20A ULK3 VASP
Column: Table7.xlsx-Table_S6-Unnamed_2

Paper: PMC11769836
